Paper: PMC9877056
Source: Rummagene, which extracts columns of genes from supplementary tables. Genes are given as human symbols even where the study used another organism, and not in the table's order.

Column: 10354_2022_Article_982.nxml--Mutated_gene
Caption: molecular aberrations, patients with cardiovascular comorbidity had a lower prevalence of EZH2 mutations (Table **5**)  Molecular features stratified by the presence or absence of cardiovascular comorbidityNRASKRASCBLNF1PTPN11SETBP1JAK2TET2IDH1/2ASXL1EZH2DNMT3ASRSF2ZRSR2U2AF1SF3B1RUNX1TP53
Genes (17): NF1 PTPN11 ASXL1 RUNX1 JAK2 SRSF2 TET2 CBL KRAS ZRSR2 NRAS DNMT3A SF3B1 TP53 U2AF1 EZH2 SETBP1
